Gene lists read by software from the paper's tables and supplementary files (Rummagene). Names were converted to human gene symbols, whatever the organism studied; row order is not kept.

Genes (1287): TGM2 HLA-DMA CD52 FN1 CAVIN3 FGD3 HBQ1 TUBB4B MYL12A CHD1 ITPR1 BIRC3 BCL2A1 MIMS2 PCNP S1PR1 TSTD1 ATP5F1D GNG12 AURKB CREG1 TIE1 CRIP1 ATAD5 FZD6 EMCN ISG20 ERG IFI44 SEPTIN6 ANXA2 OXNAD1 BLVRB TCEAL9 HLA-DMB RAD21 HLA-F GLRX5 GZMH SMOX LCP1 TTF2 NCAPD2 GIMAP4 BPGM BRCA2 DLL4 HIGD1B ROBO4 RCAN3 RRM2 TUBB6 RGCC IL27RA GRK2 SESTD1 HMGB2 ARHGAP29 NODAL MAP4K2 PPP1R12A SERPING1 INSR MYLK FOXC1 HPGD SNTB2 NKG7 LRATD1 CLTB ZIC1 SELL MYO6 ANAPC11 COX7B TBX18 MYH9 LURAP1L TIMP3 FAM171A1 PTPN6 RPS6KA2 LIME1 BSG KLRC1 TCN2 PDE5A ADCY4 VCF1 GMPR TMEM88 RAP1B EHD2 TMPO PCOLCE FKBP11 IFNAR2 NID1 TSPAN12 FLNB PLXND1 CSAG1 PCGF5 OSBP2 CENPN DSTN SGPL1 PLAGL1 CDC42EP4 SGO1 PSME2 FLNA GUCY1B1 RAD51AP1 PCBD1 VSTM4 NFKBIZ CD2 ECSCR SECTM1 ICOS HEY2 SLC43A3 NHERF2 KLRD1 CAVIN2 OCLN NUSAP1 PDE8A DPY19L2 CD74 FLT4 ARHGDIB S100A13 CDC27 PROM1 AK1 TEK HID1 KNSTRN CD93 MPRIP GLA CLEC11A SOX18 INPP4B MRPL18 DCN MYO1F ASF1B CD27 TIMP1 BUB1 AMOTL2 CDH6 BTN3A2 CCNDBP1 CCDC102B HYAL2 PLXNB2 CD34 CPD CCNA2 IER5 CD247 APLNR RHOC PLAAT4 ADA2 IFITM1 PPIC DENND2B IFITM3 DNAJA4 SHC2 RHOH PREX2 HES4 CCNB1 BCR FCRL2 TNFRSF21 REXO2 TGFB1I1 AHNAK ATF3 ADAM8 QRSL1 LMCD1 ITGAX CENPC CCND3 APOBEC3A GPER1 SAMD3 CFP SVIP LGALS3BP NAMPT KLF2 MCAM KLHL5 FAM162B ABLIM1 SLC20A2 PKP4 DLC1 TENT5C SATB1 TNS1 CRIP2 SORBS3 TCF4 CMC1 SPTBN1 SLC12A2 LIMD2 IFI35 KNL1 EMC3 CNN3 CKAP2 COL5A2 MYO1B PTPN4 SULT1C4 SGCE GBP2 JUP IQGAP2 SKAP1 SEMA5A PGF CD69 STRA6 GPRC5C PLAUR SPARCL1 CD72 HJURP IFI27 S1PR5 PIMREG ACVR1 MYCT1 KIF15 LAPTM4B JAM2 SLC38A1 PSMF1 TMEM204 PDE8B EFEMP2 MAP3K20 CYB561A3 H2AX ARHGEF17 TYMP CDKN3 PLAC8 SPRY1 LAMA5 ETS1 PLEKHO1 TPM4 HSPA12B MXD3 SLC3A2 KIF20A MECOM PHF19 SERPINI1 CDK1 DEPDC1B BGN ABHD17A STK4 IGLL5 PSMB9 FARP1 GZMA TROAP PIK3IP1 SCML4 NCF1 EPB41 BIRC5 SIGLEC10 TMEM45B MZB1 EPS8 HLA-B MCUB CPPED1 GSTK1 PLLP TMEM106C LRRC17 PKIG PTTG1 TNFSF13B RHD PCDH12 CNOT12 NOTCH3 TRAT1 TBC1D10C GPR34 RGS3 MYOF MMP28 CD7 FLT3LG ADGRE5 CD300E RELL1 KIF4A CENPW SPAG5 TOB1 PXDN UNC5B AFF3 RAC2 FOXS1 C16orf54 FYN PLS3 PTGS2 DSP ITSN1 MMP25 CLSPN SP140 TBXA2R ARHGEF2 PLK4 TMEM123 LRRN3 TSPAN5 MX2 MT1F SORBS1 GRPEL2 PTH1R AXIN2 STK10 TK1 PID1 MAOA AURKA SLC4A1 SH2D1B EMP2 SLC7A8 ID2 CA2 SCIMP TSPAN9 NOTCH1 TSPAN32 CKAP2L TMTC4 APOD EZH2 PMP22 ITGA6 CD160 TMCC2 PRDX2 DCAF12 DENND2D BCL2L1 SLC14A1 AKNA PVRIG KCNJ8 WIPI2 PLAAT3 RERGL RAPGEF5 ZIC2 SLC16A14 PHOSPHO1 GPR18 CSK ARAP3 RALGPS2 CYTH3 CLDN5 LIFR AIP WARS1 SLCO2B1 MYL9 GGH CTTN NES ESYT2 CDCA3 FSTL1 MYC CSTA RHEB ITGA4 IGFBP7 MTERF4 LMO2 HBA1 RBP1 NOS3 HCFC1R1 LY9 C5AR1 STK17B TREM2 LY6E ISG15 SMC4 MLEC ABLIM3 VPREB3 TCF19 COL6A2 DACH1 ACTN1 RETN PLAC9 HEY1 NCAPG2 PAPSS2 ZWINT KIF2C SIN3B SMIM1 HERC5 AKIRIN1 SIVA1 KITLG LZTS1 FGL2 GYPB SEPTIN1 ST3GAL5 CLEC3B RNF24 PSMB8 USHBP1 HTRA3 SH2D3C CFAP20 ARHGEF15 ABRACL PRXL2B DNPEP CCR7 TBX3 CHCHD10 IMPDH1 CYB5A CTNNBL1 CENPE ECM2 FXYD5 DMTN PLCE1 R3HDM4 IL7R CENPF RASIP1 FRZB KDR AMOTL1 ATP1A2 PNPLA6 FAM107B APOBEC3G DLGAP5 LDLRAD3 LILRB3 IKZF3 PTEN NPDC1 SLC52A2 AHSP PON2 PDXK C1QC MGLL MX1 MICALL2 ITIH5 ZEB1 CCDC80 PANK2 TNS2 TSC22D1 PTN CKAP5 PNP HBB LAPTM4A VAMP5 CSRP2 KIF22 LSP1 ATP2A3 UACA TGFBI ILK RBMS3 NRM RPL13A TMEM176B HLA-C ALPL SLC5A6 ITGA11 SNRK PRSS12 AFAP1L1 MPP1 PHLDB1 ADAM15 BANK1 NOTCH4 GADD45A MERTK ISCA1 EPAS1 CD151 CD320 GYPA S100A8 IQGAP3 CAMK4 ACVRL1 NCOA4 PDLIM2 CEP55 PRAM1 PFKL LGALS1 MARCHF8 KIAA1671 ITGB1 KIF20B PBK NUF2 RHOJ ESCO2 LILRB2 CYC1 EPN2 IFIT1 GGT5 ELF1 ATAD2 TAGLN2 F2R HPCAL1 AGRN MAP2K3 AASS TRABD2A RASSF5 BLCAP FLT1 PAM SRSF3 SGO2 ITGB3BP ITK SMIM14 FKBP1A RFTN2 ESPL1 TNFRSF14 CEBPB P2RX5 SLCO1A2 S100A9 PCLAF CKS2 FAM43A NKD2 KLF4 APRT FOXF1 GGT1 NFATC4 BUB1B SLC16A2 CAVIN1 LHFPL6 ADGRF5 FOXQ1 APOBR SRGN PRMT2 TM4SF18 ARL4C PRF1 CENPU NTM EFHD2 DGKA PDLIM7 SLAMF7 YBX3 COL3A1 DUSP2 PTPRC GUCY1A1 TBXAS1 LST1 ITM2A SLCO2A1 TSEN54 ARL4A TRIM58 JAML ARHGAP18 CD37 TCL1A CLIC3 MKI67 PLCB2 NEIL1 DOK2 NOSIP RSL24D1 CCDC18 SWAP70 CDH11 WFS1 TFRC RNF10 PTPRM SERPINH1 CTSS H2AC17 APOLD1 ACTN4 STAT4 SNAI2 LAMA4 JCAD TSPAN6 HLA-DPA1 CDC25C IER2 THSD1 ASAH1 CDH2 MAL CCDC186 CISD2 CENPM BNIP3L TRPC6 YES1 LITAF CD3G KLF13 MYO10 NBPF10 SEMA3G CCL4 FOXM1 GZMB HP1BP3 ANPEP TRIM16 GNG11 GBP4 GPSM3 PLEK FAM117B PTPRCAP GJA1 PLXDC1 MAFB SEPTIN9 CDC42EP1 SLC12A7 CTSW CAV2 JAK1 SMC1A RUNX3 DIPK2B NPIPB3 MT2A FGFBP2 DGKH PPP1R14A FBXO7 ENG CD83 SOX17 CHST12 TTYH2 ST6GALNAC1 SYNE2 RAPGEF4 PLOD1 VIM CLEC14A SOCS3 STXBP1 SPOCK2 ARHGAP15 DMD SLC25A37 ABCB1 SYNE1 TENT5A TXNIP HFE EFNA1 ABI3 KIAA0040 ITPR3 PTP4A3 AIF1L PTK2 SASH1 SMTN ANXA6 SLC2A3 FOSB GRM3 DGAT1 FANCD2 NID2 CEP152 POLQ LAT COXFA4L2 ARHGEF1 PELO IQGAP1 GPD1L KPNA2 EMP3 SYTL1 SACK1D ACE TACC3 HIP1R RAP1GAP SP110 FCMR S100A11 TESPA1 FOXF2 CALCRL NIBAN2 ARL2 COL18A1 CD5 DEGS2 UROD CALHM6 TFPI PPA1 S100A6 SRSF10 CSPG4 SPON2 TOP2A FBLN1 NOSTRIN BHLHE40 TUBA4A MAGI1 S100A10 PLEKHA2 IGFBP2 NFE2 SLC6A1 CYFIP2 CDC42SE2 PDE7B CYB5R3 RUNDC3B LUM SEPTIN11 TNFAIP8 H2AZ2 MFSD2A ARHGEF12 TRIB2 ARID5A IER3 KANK3 TUBA1C ZNF366 SLC7A1 CFD TIPE1 HLA-DPB1 PIM2 TCF7 LRRC32 CEP112 PARVA CD19 HMBS DTYMK SEPTIN4 TMEM50B SRARP SPIB STARD13 ANP32E STXBP2 PRR11 CSRP1 SLC31A1 AKAP12 MYH10 SLC7A5 IL18RAP ADORA2B CPE LIMS2 ATP10A CCR10 VCL CKLF H2AZ1 LDHB ARHGAP42 CLIC4 ADGRL2 CORO1A KANK2 NDC80 LRRFIP1 KRT1 PRELP DEPDC1 CLEC2B TARP LRRC25 FBXO5 ABCC9 ECM1 SOX7 SH2D1A IL32 PSME1 SCARB1 EEF1D PAX5 VWA1 LAMB1 PPFIBP2 MYLK2 S1PR3 PGRMC1 RPS27L DPEP1 ADA CETP HCK LYZ HAPLN3 POU2F2 NR2F1 AFAP1L2 MMRN2 COLEC12 ARHGAP10 TES SLC2A1 MGST2 BARD1 IGF2BP2 ELN ACAP1 GPM6B PARP12 LAIR2 CHI3L2 MYORG C21orf58 MT1X NCAPH ALOX5 PRCP MSN C1QB THEMIS UBE2T SERINC5 BMP1 LSR GPR171 VCAN FAM20A NFKBIA PIK3R6 CDCA2 HES1 UTRN ADIPOR1 GIMAP7 PRC1 CARD16 IL16 BBS9 PECAM1 GDPD5 FCN1 HSH2D ALOX5AP HEYL COX7A1 BCL6B EDN1 PDE4B HLA-DQB1 RRAGA ESAM CCNF GOLIM4 SLC6A12 CD68 CLEC12A GMFG S100A4 FCRL1 EFR3B COL1A2 ZIC3 TLE1 PDZD2 CST7 PRXL2A MS4A1 MS4A6A LMNA STX3 PLK1 CIB1 ITGA1 KIF23 H4C3 IL1B CDA CLIC1 SLC1A3 ANGPTL4 MATN2 MSRB3 GTSE1 SLC39A10 BTG1 CD40LG C1orf115 COL4A2 MAGED2 FKBP8 CFH RAMP2 SLC39A8 CCL3 LDLRAP1 CD82 SLC38A3 HLA-A IGF1R NT5DC2 ADD3 RIPOR2 SPARC CD22 AP1S2 STRADB FOLR2 SLC7A11 TTK TPM2 COTL1 CD248 IL2RG HMCN1 FZD4 IFI6 ID1 GABARAPL2 MARCHF2 TMEM71 CD3D CYYR1 CDK2AP2 BMPR2 GPBAR1 GALNT18 EOMES TC2N OSCAR PCMTD2 APOL4 CNTRL HMMR LPIN1 RASGRP3 TXK ARHGAP11A MALT1 ISYNA1 COBLL1 CD3E IFITM2 CCNB2 PTP4A2 PPM1H LEPROTL1 KIF11 SLC25A39 SYTL2 FERMT2 BCL7A SH2D2A SEPTIN7 TAGLN FECH PTGDR2 PROCR PTPRG GJC1 RASL12 HLA-DRB1 CALD1 ADM IFI30 AFDN C1orf54 THY1 CDC20 GPCPD1 IL2RB ARHGEF3 LAMC1 SLC38A5 DOCK9 FRMD6 LRP8 COL4A1 NECTIN2 SAMM50 IFI44L MAD2L1 HBG1 KLRC3 PYHIN1 PCDH18 TMEM131L SLC38A11 P2RY12 CARHSP1 PLEKHA5 ARID5B EPB41L1 FHL3 TRIM25 GJA4 DIAPH3 HCST ZAP70 DEK BST2 HLA-DRA BUB3 CTHRC1 ASPM DOK4 PPP1R15A PARD3 ADAM28 CTSB NPM1 COL6A1 P2RY14 TSC22D3 LAMB2 LIMA1 CD9 PPFIBP1 TPX2 MEGF6 CLEC7A NLRP1 KLRF1 SMOC2 NIBAN3 TTN SEMA6A ARPC5L APCDD1 PIM1 MAP1LC3A TRAF3IP3 BEX3 H1-3 COL9A1 PALMD SPI1 LCK RAI14 FKBP9 SERPINA1 C1orf162 HAGH PODXL GUK1 FCRLA EGFL7 CDC42BPA TDRP PLK2 KIF14 TJP1 RFTN1 PTPRK CIT ZYX PRKACB EPHX2 MDK ALAS2 CNN2 PXN SHCBP1 GYPC PCNA VWF ARF6 EBF1 LAMA2 TUSC3 DPM2 PLEKHG1 HEG1 ATP1B2 LEF1 PLCB4 KLRB1 SELENBP1 HEMGN ICAM3 GMDS SNCA ARL6IP1 NR2F2 QPCT OXR1 HLA-DQA2 PTPRB DIPK1B FGR ADGRL4 GPR65 TM4SF1 CCDC141 WWTR1 CLEC2D KCNE4 MFGE8 MZT1 CD200 CD48 ADAM12 CTSC UBE2C DGUOK SPINK8 NSMCE1 AEBP1 SPC25 DNAJC1 ANGPT2 CD6 XCL1 BCHE ITGA5 MOB2 OPA1 EDNRA SLC16A1 POMP NUCKS1 CAV1 CD96 KIF18B PDCD4 CLIC5 ECE1 DOCK6 EPB42 FRY IGFBP4 PDLIM1 TKT RGS5 ANXA1 CD79B ADGRD1 MFAP2 SLC1A4 CD44 TESC MT1E CGNL1 MYL4 ITGAL SMAGP GUCY1A2 TNFAIP2 HOPX CD244 SMC2 ZDHHC9 ELOF1 IRF1 MND1 C11orf96 ANLN XK NCAPG LAMC3 CXCR4 VWA2 CD55 LXN PIP4K2A PHACTR2 HDAC7 LILRA5 XCL2 CD79A MANSC1 OCIAD2 DDX39A HBZ KLF1 TNFAIP3 EVI2B CCN1 TLE5 ID3 LTB MELK CDH5 CA4 HBM CKS1B PRKCH CYTIP NHERF1 CTSD SELENOM CCDC3 FXYD6 OLFML2A C12orf57 NQO1 PRKG1 PDGFRB FGFR1OP2 SMAD1 ADAM33 TMEM74B SVIL TBX2 LGMN CDCA8 FAM111A CDKN2C S100A16 CD47 STK38 CAPN2
Column: 41422_2018_53_MOESM9_ESM.xlsx-DEGs_of_Non_Neural_Clusters-gene
Caption: involved in the corresponding biological processes, as expected (Fig. 1b and Supplementary information, Table S**3**)  Supplementary information, Table S3

Genes (8): FOXK1 ZGLP1 NFIA POU2F2 MEIS2 ZBTB20 HIC2 ZFHX4
Column: 41422_2018_53_MOESM10_ESM.xlsx-linkList_top1000-regulatoryGene
Caption: Since subgroups Ex_1 to Ex_**4**  Supplementary information, Table S4

Genes (511): UBL4B SLURP1 DYTN CCDC83 CA1 ANKRD33 FOXN1 MLN NCR2 KRTAP4-1 SOX30 OR5H2 EGLN2 NUTM2F GOT1L1 MS4A5 OR8H3 PDCL2 MS4A13 GSX2 TBC1D21 NPEPL1 CST6 NLRP7 OR2T33 CERS3 ANKRD61 TRIM34 CCDC42 KBTBD13 OR8D1 SLC22A16 TNNI3K METTL27 OR2C3 CLEC9A IL33R OR52H1 OR4D11 DYNLT2 KRTAP4-2 LOXHD1 OR4F15 CGB8 BMI1 FRMD7 RUMY2 MROH2A GSDMA TNFSF11 WFDC11 AMPD1 OR51B5 TBX10 IL36R LAD1 GUCA2B HOXB6 PAGE2B MSH5 DOC2B SLC3A1 RSPH6A GOLGA6L22 CBLC EGFL6 PRSS56 TRIM49C ZNF479 AWAT2 ZPBP ZNF679 KRTAP4-11 TMPRSS15 EPO TEX55 C11orf97 TAS2R19 BECN2 KRTAP26-1 OR5B2 OR5B17 SERPINA10 CXCR5 IL18RAP LIPM GNGT1 CYP4F3 FPR2 ADAD1 ASB4 CCDC179 CT45A1 RNASE8 HOXB7 CYP4F11 PSCA PRSS55 NMS ADGRG7 DUOXA1 CLDN19 MYL2 MYH4 CRACR2A CLEC4D RHO NNMT AMHR2 LRCOL1 SFTPC FAM180B CRYBB3 CSH2 CA6 PSG4 AQP7 CPA2 GRK7 KDM5D PTCHD3 SPRR2B MYL10 ACTRT1 TNN KLK14 FAM216B NKPD1 VGLL1 GPR27 SERPINB13 MAGEB1 USP9Y ANKHD1-EIF4EBP3 CIB3 CCL26 OR2L2 CCN6 FPGT-TNNI3K UTS2R GPR33 EPYC KPNA7 OR8K3 FAM47A CCL22 TMEM236 RPGRIP1 PRSS8 OR6Y1 TSLP UGT2B7 UGT2B10 CCKAR BARHL1 SRD5A2 TMSB4Y DEFB4A TCL1B ULBP3 SIGLEC15 ASB11 HOXD8 CTAGE9 HOXC6 RSPO1 OSR1 BPIFA3 PGLYRP3 OPN4 OR4C46 KLK9 NBPF11 GBP5 OR56A5 ORM2 C1orf185 NANOGNB EIF3C IFNB1 INHBC ADAM2 PSORS1C2 KRT12 MUC22 CPSF4L CALHM4 AVPR2 PLCZ1 EPX C13orf42 GPR50 RBMXL2 CYP11A1 KCNU1 LEP NEU2 FOXE1 BOLL CYP2C9 TMPRSS2 SH3RF2 SERPINB3 ADORA2A LILRA6 CYLC2 FIGLA BTNL8 WBP1 TDRD15 FOXD2 SMIM35 ABCC9 TMIGD1 KRT27 IGF2 UGT2B28 ASCL3 FBP2 CRP ZNF878 NCMAP TNNT3 STAP1 OOSP2 CAMP TLX1 IFNA21 FOXI3 MMP13 CYP26C1 MGAM POU4F1 ODAM SPATA46 CD22 GGT6 ABCB11 TRIM77 CALML3 SPATA31E1 PITX2 EVPLL RPTN RELL2 SLC26A9 GOLGA6A MFSD2B OR5K4 C7orf33 GOLGA6L6 PRM3 CYP7A1 HLA-DQA2 OR2A25 CLPSL2 C5orf47 CRISP3 ERP27 OR5F1 SLC22A2 PCARE CELA2A KRT39 C5AR2 CXCR6 CD70 FOLR1 RHAG DEUP1 CTAG2 WFDC10B IL23A NIPAL2 USP50 ANO9 KRTAP24-1 POM121L2 TESPA1 H3C3 TECRL SLC17A1 DIO1 JSRP1 OR1S2 LIPF HOXD9 VAX2 ZP2 PITX3 ERVH48-1 TAS2R60 GPX6 TAS2R46 KRT1 MAFK CRLF2 CELA1 PRSS57 GATA6 NME8 KRTDAP PKD1L2 GLYATL3 C22orf15 SLC18A1 AJM1 C2orf78 HOXA6 TBX20 TMCO2 LCN10 MYBPC3 ANGPT4 KLRC1 CTAGE4 KRTAP1-5 ZG16B C4orf51 PTX4 LBP RAPSN TTR SLC5A9 KLK3 PRAMEF1 POTED GOLGA8J EVPL POTEF UNC45B CFHR5 TNFRSF13B GPR119 ASCL5 SPAG11B IGSF9B TAS2R42 H4C13 H2AP DCDC1 ABO MMP14 EBLN1 LIN28A DHRS2 SLC34A3 MRAP OR2L3 ADAMTS15 POU1F1 KDF1 HOXA10 WDR64 KCNV2 GUCY2C TLL2 IGFL4 CFH CSN1S1 EDDM3A FOXP3 LRRC10 CCL1 NR1H4 TFDP3 SERPINB9 PPP1R3A SLC39A2 IL25 LCK UCN3 TFF2 CRYGA PRR9 SEPTIN5 LGALS2 SPX HNF4G ITGB7 PSG5 NXF3 ENTHD1 MC5R HSF5 ZBTB7B ABCA4 GSC CCL5 PGLYRP1 TPTEP2-CSNK1E SERTM2 FOXE3 HNRNPH2 PIP C19orf67 ERN2 OR9Q1 H3C8 OVCA2 PCDHGC5 ACP3 GARIN5B OR5AK2 SCLY CD1B SHH HESX1 ZFY LCE1F KRTAP1-1 SPATS1 SATL1 PRCD REC114 GLYATL1 PKD1L3 VN1R5 FLG2 PPP1R27 PADI3 UMOD UGT1A7 KRTAP4-7 C5orf46 UMODL1 GPR65 ZNF80 CXCL11 HTN1 CLCA1 STARD6 GSTT4 CXorf58 ZNF676 SLC26A5 OTOA SPATA31D3 BNC1 OR51Q1 SELE HS3ST3A1 GLOD5 CDX2 IFNK KIAA0408 SMPX CCL23 STBD1 CEACAM3 HAND2 IL27 QRFP B3GALT5 CCNB3 OR1I1 PGA3 OR2T8 OR2B2 ASB12 HYKK C19orf84 GZMM TAS2R41 MSLN KRTAP5-8 IGFN1 ANO1 OR52K2 MUSTN1 PRR21 EBF2 GRPR CDC42BPG FFAR2 LUC7L2 OTP MAGEB17 TSKS OR10H5 PRDM9 LMX1A ABCC11 SLC6A5 IL17F SLC35G4 PRR30 PARP15 LGALS16 LCE1D DMP1 MARVELD2 MFSD6L OR51E1 KCNG4 AADACL3 IFNA16 EIF1AY MAGEB3 NBPF9 FMO2 ZNF735 GSX1 OR6C76 CNR2 HOXC10 KRT82 OR7A17 ZNF728 ALOX15B DES
Column: 41422_2018_53_MOESM10_ESM.xlsx-linkList_top1000-targetGene
Caption: Since subgroups Ex_1 to Ex_**4**  Supplementary information, Table S4

Paper: PMC6028726 (part 2 of 2)
